Paper: PMC4978201 (part 1 of 2)
Gene lists read by software from the paper's tables and supplementary files (Rummagene). Names were converted to human gene symbols, whatever the organism studied; row order is not kept.

Column: mmc4.xls-core_protein_concentration-Gene
Caption: The core protein concentration dataset, after normalization/filtering/smoothing as described in the Method
Genes (1221): AAAS, AARS1, AASDHPPT, ABCA1, ABCD1, ABCD3, ABRACL, ACAD9, ACADM, ACAT1, ACOT9, ACOX1, ACSL4, ACTB, ACTG1, ACTL6A, ACTR1A, ACTR2, ACTR3, ADGRE5, ADNP, AGPS, AHCTF1, AHNAK, AHSA1, AIP, AK2, AK4, AKAP12, AKR1C1, AKR1C2, AKR1D1, AKR7A2, ALDH18A1, ALDH2, ALDH3A2, ALDH7A1, ALDH9A1, ALDOC, ANAPC7, ANP32B, ANP32E, ANXA1, ANXA4, AP1M1, AP2A1, AP2B1, AP3D1, APMAP, APOOL, AQR, ARCN1, ARF4, ARHGAP1, ARHGDIA, ARL8B, ARMC6, ARPC1A, ARPC2, ARPC5L, ASPH, ATP1A1, ATP2A2, ATP2B1, ATP2B4, ATP5F1B, ATP5F1C, ATP5F1D, ATP5ME, ATP5MG, ATP5MK, ATP5PB, ATP5PD, ATP5PO, ATP6V1A, ATP6V1B2, ATP6V1E1, ATP6V1G1, ATR, ATXN10, B4GALT1, BAG2, BAG3, BANF1, BASP1, BAZ1A, BCAS2, BCCIP, BCKDHA, BCKDHB, BCLAF1, BKGD, BLMH, BLVRA, BLVRB, BMS1, BOD1L1, BOLA2B, BPTF, BRIX1, BROX, BSG, BST2, BTF3, BTF3L4, BUB3, BUD31, BYSL, BZW1, BZW2, C11orf58, C12orf57, C8orf33, CACYBP, CAD, CALR, CAPG, CAPNS1, CAPRIN1, CAPZA1, CAPZA2, CARD6, CAVIN1, CAVIN3, CBR1, CBR3, CBS, CBX3, CBX5, CCAR1, CCAR2, CCDC124, CCDC47, CCDC51, CCT4, CD9, CD99, CDA, CDC27, CDC37, CDH2, CDV3, CENPV, CEP164, CERS2, CHCHD2, CHD4, CHERP, CHMP5, CIAO2B, CIAPIN1, CISD1, CISD2, CKAP4, CKAP5, CKS1B, CLCC1, CLIC4, CLINT1, CLK3, CLNS1A, CLTB, CLTC, CLUH, CMAS, CMPK1, CNDP2, CNOT12, CNOT9, CNP, CNPY2, COL12A1, COL3A1, COL5A1, COLGALT1, COMMD9, COPB2, COPE, COPG1, COPS2, COPS4, COPS7B, COPS8, CORO1B, COTL1, COX20, COX5B, COX7A2L, CPSF7, CPT2, CRIP1, CRK, CRKL, CRYZ, CS, CSNK1A1, CSNK2A2, CSRP1, CSRP2, CSTF2, CTBP2, CTNNA1, CTNNB1, CTPS1, CTSA, CTSC, CTSD, CTSZ, CUL4A, CYB5B, CYB5R1, CYC1, CYCS, CYRIB, CZIB, DAB2, DAP, DAP3, DARS2, DAZAP1, DBN1, DBNL, DCAF8, DCTN1, DCTN2, DDAH1, DDX1, DDX18, DDX20, DDX27, DDX42, DDX46, DDX54, DDX56, DECR1, DEK, DHCR7, DHFR, DHODH, DHX30, DIDO1, DIS3, DLAT, DNAJA1, DNAJA2, DNAJB1, DNAJC11, DNAJC3, DNAJC9, DNMT1, DNPH1, DNTTIP2, DPM3, DPY30, DPYSL3, DRG1, DSC1, DSG2, DTYMK, DYNC1H1, DYNC1I2, DYNC1LI2, DYNLL1, DYNLRB1, EBNA1BP2, EBP, ECH1, ECHS1, EDF1, EEF1A1, EEF1B2, EEF1E1, EGFR, EIF1, EIF1AX, EIF2A, EIF2B2, EIF2B3, EIF2B4, EIF3A, EIF3D, EIF3E, EIF3I, EIF3J, EIF4A3, EIF4B, EIF4E, EIF4G2, EIF4H, EIF5, EIF6, ELAC2, ELOB, ELOVL1, EMD, ENAH, ENO1, EPB41L1, EPRS1, ERAL1, ERGIC1, ERH, ERLIN2, ERP44, ESYT1, ETFA, ETFB, EXOSC6, EXOSC9, FABP5, FADS1, FANCI, FAR1, FARP1, FARSA, FARSB, FASTKD4, FAU, FBL, FDFT1, FECH, FEN1, FH, FHL2, FIS1, FKBP10, FKBP1A, FKBP2, FKBP3, FKBP4, FKBP8, FKBP9, FLNA, FLNC, FLOT2, FOXK1, FSCN1, FTH1, FTL, FTO, FTSJ3, FXR1, G3BP1, G3BP2, G6PD, GALK1, GALNT2, GANAB, GAPVD1, GAR1, GARS1, GART, GATAD2B, GBF1, GBP1, GCN1, GDI1, GEMIN4, GET3, GFM1, GLB1, GLIPR2, GLO1, GLS, GLUL, GMPPB, GNA11, GNAI1, GNAI2, GNAI3, GNAS, GNB2, GNG12, GNL1, GNL3, GNPDA1, GOLGA2, GOLGA3, GOLT1B, GORASP2, GOT2, GPD1L, GPI, GPS1, GPX8, GRB2, GRHPR, GRN, GRPEL1, GRWD1, GSS, GSTM3, GSTP1, GTF3C4, GTPBP4, H1-1, H1-2, H1-3, H1-4, H1-5, H2AC1, H2AZ2, H2BC11, H2BC5, H3-3B, HACD3, HADH, HADHA, HADHB, HARS1, HAT1, HBA2, HCCS, HCFC1, HDAC1, HDAC2, HDGF, HDLBP, HEATR1, HEBP1, HEXB, HIBADH, HIGD1A, HIGD2A, HINT2, HM13, HMGB2, HMGB3, HMGN1, HMGN2, HMOX1, HNRNPA0, HNRNPA3, HNRNPAB, HNRNPH1, HNRNPH3, HNRNPK, HNRNPM, HNRNPU, HNRNPUL1, HP1BP3, HPDL, HPRT1, HSD17B10, HSDL2, HSP90AA1, HSP90B1, HSPA5, HSPA8, HSPB1, HSPBP1, HSPE1, HSPH1, HTATIP2, HUWE1, IARS1, IARS2, IDE, IDH1, IGF2BP3, IGF2R, IGFBP7, IL18, ILF2, ILF3, IMMT, IMP3, INPPL1, IPO11, IPO7, IQGAP1, IQGAP2, IRF2BP2, ISG15, ITGAV, ITGB1, ITPR1, JPT1, JUP, KANK2, KARS1, KATNAL2, KCNH1, KCTD12, KDM1A, KGD4, KHSRP, KIF23, KIF5B, KPNA2, KPNA6, KPNB1, KRAS, KRT1, KRT10, KRT16, KRT17, KRT18, KRT2, KRT8, KRT9, KYNU, L1CAM, LAMP1, LAMTOR1, LANCL1, LAP3, LARP1, LARS1, LAS1L, LASP1, LBR, LETM1, LGALS1, LGALS3, LIG3, LMNA, LMNB1, LMO7, LPL, LRPAP1, LRRC59, LSM8, LTA4H, LUC7L2, LUC7L3, LUZP1, LYPLA1, MACF1, MAGT1, MAK16, MANF, MAP2K1, MAP4, MARCHF5, MARCKSL1, MARS1, MAT2A, MAT2B, MATR3, MBOAT7, MCM4, MCM6, MCM7, MCTS1, MCU, MDC1, MDH1, MDH2, MDN1, METAP2, MGST3, MIF, MISP, MMGT1, MOGS, MPDU1, MPHOSPH10, MRM3, MRPL1, MRPL10, MRPL13, MRPL14, MRPL15, MRPL19, MRPL2, MRPL20, MRPL21, MRPL22, MRPL23, MRPL27, MRPL3, MRPL37, MRPL38, MRPL39, MRPL4, MRPL40, MRPL43, MRPL44, MRPL46, MRPL49, MRPL58, MRPS27, MRPS30, MRPS34, MRPS9, MRRF, MRTO4, MSH2, MT1G, MTA2, MTDH, MTHFD1, MTHFD1L, MTPAP, MTREX, MTRR, MYBBP1A, MYDGF, MYG1, MYH10, MYL3, MYL6, MYO1B, MYO1C, MYOF, NAA50, NACA, NAMPT, NAP1L1, NAP1L4, NAPA, NAT10, NAXE, NCAPD2, NCAPG, NCBP1, NCLN, NDNF, NDUFA10, NDUFA5, NDUFA9, NDUFAB1, NDUFAF2, NDUFB5, NDUFB6, NDUFB9, NDUFS2, NDUFS8, NEDD8, NES, NEXN, NGDN, NHERF1, NHP2, NIBAN2, NIFK, NIPSNAP1, NIPSNAP2, NME1, NMT1, NNMT, NNT, NOC2L, NOC3L, NOC4L, NOL6, NOL9, NOLC1, NOP56, NOP58, NPEPPS, NPLOC4, NPM1, NPM3, NQO1, NQO2, NSA2, NSF, NT5DC1, NUBP2, NUCB1, NUCB2, NUDC, NUDCD2, NUDT5, NUFIP2, NUP107, NUP133, NUP210, NUP214, NUP35, NUP50, NUP85, NUP98, OGDH, OGT, OLA1, OTUB1, P4HB, PABPC4, PACSIN3, PAFAH1B3, PAIP1, PAK2, PALLD, PAPSS1, PARP1, PAWR, PBRM1, PCBP1, PCNA, PCNP, PDCD10, PDCD11, PDCD4, PDCD6, PDE3A, PDE4D, PDHA1, PDHB, PDIA3, PDIA4, PDIA6, PDLIM1, PDLIM5, PDS5A, PDS5B, PDXDC1, PELO, PELP1, PEPD, PES1, PEX14, PFAS, PFDN1, PFDN6, PFKP, PFN2, PGK1, PGLS, PGRMC1, PGRMC2, PHB1, PHF5A, PHF6, PHGDH, PHPT1, PIGS, PIN1, PIN4, PIR, PITPNA, PITPNB, PLAA, PLCB3, PLCG1, PLOD1, PLOD2, PLOD3, PMM2, PMPCA, PMVK, PODXL, POFUT1, POLA2, POLD2, POLDIP3, POLE3, POLR1D, POLR2B, POLR2H, PON2, POP1, PPA2, PPAN, PPAT, PPIA, PPIB, PPID, PPIF, PPIG, PPIL1, PPM1G, PPP1CA, PPP1CB, PPP1CC, PPP1R14B, PPP1R18, PPP5C, PPP6C, PPT1, PQBP1, PRDX2, PRDX4, PRDX5, PRKAR1A, PRKAR2A, PRKCI, PRKDC, PRMT3, PRMT5, PROX1, PRP4K, PRPF19, PRPF3, PRPF31, PRPF40A, PRPF6, PRPS2, PSIP1, PSMA1, PSMA2, PSMA4, PSMA7, PSMB1, PSMB2, PSMB6, PSMC1, PSMC2, PSMC3, PSMC4, PSMC5, PSMC6, PSMD1, PSMD10, PSMD11, PSMD2, PSMD4, PSMD6, PSMD8, PSMD9, PSME1, PSME2, PSME3, PTCD3, PTDSS1, PTGES2, PTGR1, PTMA, PTPMT1, PTPN11, PTPRF, PTRH2, PUF60, PUM3, PURB, PWP2, PXDN, PXN, PYCR1, PYCR3, PYM1, QARS1, RAB10, RAB11A, RAB14, RAB18, RAB22A, RAB2A, RAB7A, RAB8A, RABEP1, RACK1, RAD21, RAD23B, RAE1, RALA, RALGPS2, RALY, RAN, RANBP2, RANGAP1, RARS1, RBBP4, RBM14, RBM25, RBM28, RBM3, RBMS1, RCL1, RCN1, RDH11, RDX, RECQL, REEP5, RER1, RFC1, RFC2, RFC3, RFC4, RHOA, RHOG, RIMOC1, RMDN3, RNPEP, RNPS1, RO60, ROMO1, RPA1, RPE, RPF2, RPL10, RPL10A, RPL11, RPL12, RPL14, RPL15, RPL19, RPL21, RPL22, RPL23, RPL26, RPL27, RPL28, RPL29, RPL3, RPL30, RPL34, RPL35, RPL36A, RPL38, RPL5, RPL6, RPL7, RPL7A, RPL7L1, RPL9, RPLP1, RPLP2, RPS10, RPS11, RPS13, RPS19, RPS2, RPS21, RPS23, RPS25, RPS26, RPS27, RPS28, RPS29, RPS3, RPS3A, RPS4X, RPS5, RPS6, RPS6KA1, RPS7, RPS8, RPS9, RPSA, RRBP1, RRP12, RRP15, RRP36, RRP7A, RRP8, RRP9, RSL1D1, RSU1, RTCB, RUVBL1, RUVBL2, S100A10, S100A16, S100A6, SACM1L, SAMM50, SAR1A, SARNP, SARS1, SART1, SART3, SCAF8, SCFD1, SCP2, SCRIB, SCRN1, SDHA, SEC13, SEC23A, SEC24B, SEC24C, SEC24D, SEC61A1, SEC61B, SEC63, SELENBP1, SELENOF, SELENOK, SEPTIN10, SEPTIN11, SEPTIN2, SEPTIN7, SERPINB6, SERPINH1, SF3A3, SF3B3, SFN, SFXN3, SH3GL1, SH3GLB2, SHMT1, SKIC8, SLC16A1, SLC25A1, SLC25A11, SLC25A13, SLC25A24, SLC25A3, SLC25A4, SLC25A5, SLC25A6, SLIRP, SLTM, SMARCA2, SMARCB1, SMARCE1, SMC1A, SMC2, SMC4, SMCHD1, SMNDC1, SMS, SMU1, SND1, SNRPA1, SNRPB, SNRPB2, SNRPC, SNRPD2, SNRPD3, SNRPE, SNRPF, SNRPG, SNU13, SNW1, SNX1, SNX12, SNX3, SNX6, SORD, SPCS3, SPTBN1, SPTLC1, SRCAP, SRI, SRP54, SRP72, SRP9, SRPK2, SRPRA, SRPRB, SRRM1, SRSF10, SRSF11, SRSF2, SRSF5, SRSF6, SRSF9, SSBP1, SSR1, SSRP1, ST13, STAG2, STAT1, STAT3, STAT5B, STMN1, STOM, STT3A, STT3B, SUB1, SUCLA2, SUCLG1, SUMO1, SUMO2, SUN1, SUN2, SUPT16H, SURF4, SWAP70, SYNJ2BP, SYPL1, TAGLN2, TARDBP, TBCA, TBL1XR1, TCEA1, TCOF1, TCP1, TFAM, TFB2M, TFRC, TGM2, THBS1, THOC2, THRAP3, TIAL1, TIMM10, TIMM44, TIMM50, TIMM9, TJP1, TKT, TM9SF1, TM9SF2, TM9SF4, TMCO1, TMED10, TMED9, TMEM11, TMEM14C, TMEM165, TMEM214, TMEM43, TMOD3, TMPO, TMSB4X, TMX1, TNPO1, TNS3, TOMM22, TOMM34, TOMM40, TOP1, TOP2B, TP53BP1, TPD52, TPI1, TPM1, TPP2, TPT1, TRA2A, TRA2B, TRAM1, TRAP1, TRIM28, TRIO, TRIP13, TRMT10C, TSFM, TSLIG3A, TSLIG3B, TSPO, TSR1, TTC1, TTC38, TTC9C, TUBA1B, TUBA3D, TUBA4A, TUBB2A, TUBG2, TUFM, TWF2, TXLNA, TXN, TXNDC17, TYMP, TYMS, U2AF1, U2AF2, UBA2, UBA6, UBAP2, UBAP2L, UBE2D3, UBE2I, UBE2K, UBE2L3, UBE2N, UBE4B, UBFD1, UBL4A, UBQLN2, UBR4, UBXN1, UBXN4, UCHL5, UCK2, UFC1, UFM1, UGDH, UGGT1, UGP2, UGT8, UMPS, UNC13D, UPF1, UQCR10, UQCRB, UQCRH, USP15, USP5, USP7, UTP14A, UTP20, UTP4, VAPA, VAPB, VASP, VBP1, VCL, VCP, VCPIP1, VDAC1, VDAC3, VIM, VKORC1, VPS29, VPS4B, VRK1, VTA1, WAPL, WDR18, WDR3, WDR36, WDR43, WDR5, WDR70, WDR75, WNK1, WRAP53, XPO1, XRCC5, YARS1, YIF1A, YIPF5, YLPM1, YTHDF2, YWHAG, YWHAH, ZC3H15, ZC3HAV1, ZC3HAV1L, ZFR, ZMPSTE24, ZNF207, ZNRD2

Column: mmc4.xls-core_protein_concentration-GeneSymbol
Caption: The core protein concentration dataset, after normalization/filtering/smoothing as described in the Method
Genes (1227): AAAS, AARS1, AASDHPPT, AATF, ABCA1, ABCD1, ABCD3, ABRACL, ACACA, ACAD9, ACADM, ACAT1, ACOT9, ACOX1, ACSL4, ACTB, ACTG1, ACTL6A, ACTR1A, ACTR2, ACTR3, ADNP, AGPS, AHCTF1, AHNAK, AHSA1, AIP, AK2, AK4, AKAP12, AKR1C1, AKR1C2, AKR1D1, AKR7A2, ALDH18A1, ALDH2, ALDH3A2, ALDH7A1, ALDH9A1, ALDOC, ANAPC7, ANP32B, ANP32E, ANXA1, ANXA4, AP1M1, AP2A1, AP2B1, AP3D1, APMAP, APOOL, AQR, ARCN1, ARF4, ARHGAP1, ARHGDIA, ARL8B, ARMC6, ARPC1A, ARPC2, ARPC5L, ASPH, ATP1A1, ATP2A2, ATP2B1, ATP2B4, ATP5F1B, ATP5F1C, ATP5F1D, ATP5ME, ATP5MG, ATP5MK, ATP5PB, ATP5PD, ATP5PO, ATP6V1A, ATP6V1B2, ATP6V1E1, ATP6V1G1, ATR, ATXN10, B4GALT1, BAG2, BAG3, BANF1, BASP1, BAZ1A, BCAS2, BCCIP, BCKDHA, BCKDHB, BCLAF1, BKGD, BLMH, BLVRA, BLVRB, BMS1, BOD1L1, BOLA2, BPTF, BRIX1, BROX, BSG, BST2, BTF3, BTF3L4, BUB3, BUD31, BYSL, BZW1, BZW2, C12orf57, C8orf33, CACYBP, CAD, CALR, CAPG, CAPNS1, CAPRIN1, CAPZA1, CAPZA2, CARD6, CAVIN1, CAVIN3, CBR1, CBR3, CBS, CBX3, CBX5, CCAR1, CCAR2, CCDC124, CCDC47, CCDC51, CCT4, CD9, CD99, CDA, CDC27, CDC37, CDH2, CDV3, CENPV, CEP164, CERS2, CHD4, CHERP, CHMP5, CIAO2B, CIAPIN1, CISD1, CISD2, CKAP4, CKAP5, CKS1B, CLCC1, CLIC4, CLINT1, CLK3, CLNS1A, CLTB, CLTC, CMAS, CMPK1, CNDP2, CNOT12, CNOT9, CNP, CNPY2, COL12A1, COL3A1, COL5A1, COLGALT1, COMMD9, COPB2, COPE, COPG1, COPS2, COPS4, COPS7B, COPS8, CORO1B, COTL1, COX20, COX5B, COX7A2L, CPSF7, CPT2, CRIP1, CRK, CRKL, CRYZ, CS, CSNK1A1, CSNK2A2, CSRP1, CSRP2, CSTF2, CTBP2, CTNNA1, CTNNB1, CTPS1, CTSA, CTSC, CTSD, CTSZ, CUL4A, CYB5B, CYB5R1, CYC1, CYCS, CYRIB, CZIB, DAB2, DAP, DAP3, DARS2, DAZAP1, DBN1, DBNL, DCAF8, DCTN1, DCTN2, DDAH1, DDX1, DDX18, DDX20, DDX27, DDX42, DDX46, DDX52, DDX54, DDX56, DECR1, DEK, DHCR7, DHFR, DHODH, DHX30, DIDO1, DIS3, DLAT, DNAJA1, DNAJA2, DNAJB1, DNAJC11, DNAJC3, DNAJC9, DNMT1, DNPH1, DNTTIP2, DPM3, DPY30, DPYSL3, DRG1, DSC1, DSG2, DTYMK, DYNC1H1, DYNC1I2, DYNC1LI2, DYNLL1, DYNLRB1, EBNA1BP2, EBP, ECH1, ECHS1, EDF1, EEF1A1, EEF1B2, EEF1E1, EGFR, EIF1, EIF1AX, EIF2A, EIF2B2, EIF2B3, EIF2B4, EIF3A, EIF3D, EIF3E, EIF3I, EIF3J, EIF4A3, EIF4B, EIF4E, EIF4G2, EIF4H, EIF5, EIF6, ELAC2, ELOB, ELOVL1, EMD, ENAH, ENO1, EPB41L1, EPPK1, EPRS1, ERAL1, ERGIC1, ERH, ERLIN2, ERP44, ESYT1, ETFA, ETFB, EXOSC6, EXOSC9, FABP5, FADS1, FANCI, FAR1, FARP1, FARSA, FARSB, FASTKD4, FAU, FBL, FDFT1, FECH, FEN1, FH, FHL2, FIS1, FKBP10, FKBP1A, FKBP2, FKBP3, FKBP4, FKBP8, FKBP9, FLNA, FLNC, FLOT2, FOXK1, FSCN1, FTH1, FTL, FTO, FTSJ3, FXR1, G3BP1, G3BP2, G6PD, GALK1, GALNT2, GANAB, GAPVD1, GAR1, GART, GATAD2B, GBF1, GBP1, GCN1, GDI1, GEMIN4, GET3, GFM1, GLB1, GLIPR2, GLO1, GLS, GLUL, GMPPB, GNA11, GNAI1, GNAI2, GNAI3, GNAS, GNB2, GNG12, GNL1, GNL3, GNPDA1, GOLGA2, GOLGA3, GOLT1B, GORASP2, GOT2, GPD1L, GPI, GPS1, GPX8, GRB2, GRHPR, GRN, GRPEL1, GRWD1, GSS, GSTM3, GSTP1, GTF2I, GTF3C4, GTPBP4, H1-1, H1-2, H1-3, H1-4, H1-5, H2AC18, H2AX, H2AZ1, H2BC11, H2BC18, H3-3A, H3C1, H4C1, HACD3, HADH, HADHA, HADHB, HARS1, HAT1, HBA1, HCCS, HCFC1, HDAC1, HDAC2, HDGF, HDLBP, HEATR1, HEBP1, HEXB, HIBADH, HIGD1A, HIGD2A, HINT2, HLA-B, HM13, HMGB2, HMGB3, HMGN1, HMGN2, HMOX1, HNRNPA0, HNRNPA3, HNRNPAB, HNRNPH1, HNRNPH3, HNRNPK, HNRNPM, HNRNPU, HNRNPUL1, HP1BP3, HPDL, HPRT1, HSD17B10, HSDL2, HSP90AA1, HSP90B1, HSPA5, HSPA8, HSPB1, HSPBP1, HSPE1, HSPH1, HTATIP2, HUWE1, IARS1, IARS2, IDE, IDH1, IGF2BP3, IGF2R, IGFBP7, IL18, ILF2, ILF3, IMMT, IMP3, INPPL1, IPO11, IPO7, IQGAP1, IQGAP2, IRF2BP2, ISG15, ITGAV, ITGB1, ITPR1, JPT1, JUP, KANK2, KARS1, KATNAL2, KCNH1, KCTD12, KDM1A, KGD4, KHSRP, KIF23, KIF5B, KPNA2, KPNA6, KPNB1, KRAS, KRT1, KRT10, KRT16, KRT17, KRT18, KRT2, KRT8, KRT9, KYNU, L1CAM, LAMP1, LAMTOR1, LANCL1, LAP3, LARP1, LARS1, LAS1L, LASP1, LBR, LETM1, LGALS1, LGALS3, LIG3, LMNA, LMNB1, LMO7, LPL, LRPAP1, LRRC59, LTA4H, LUC7L2, LUC7L3, LUZP1, LYPLA1, MACF1, MAGT1, MAK16, MANF, MAP2K1, MAP4, MARCKS, MARCKSL1, MAT2A, MAT2B, MATR3, MBOAT7, MCM4, MCM6, MCM7, MCTS1, MCU, MDC1, MDH1, MDH2, MDN1, METAP2, MGST3, MIF, MISP, MMGT1, MOGS, MPDU1, MPHOSPH10, MRM3, MRPL1, MRPL10, MRPL13, MRPL14, MRPL15, MRPL19, MRPL2, MRPL20, MRPL21, MRPL22, MRPL23, MRPL27, MRPL3, MRPL37, MRPL38, MRPL39, MRPL4, MRPL40, MRPL43, MRPL44, MRPL46, MRPL49, MRPL58, MRPS27, MRPS30, MRPS34, MRPS9, MRRF, MRTO4, MSH2, MT-CO2, MT2A, MTA2, MTDH, MTHFD1, MTHFD1L, MTPAP, MTREX, MTRR, MYBBP1A, MYDGF, MYG1, MYH10, MYL3, MYL6, MYO1B, MYO1C, MYOF, NAA38, NAA50, NACA, NAMPT, NAP1L1, NAP1L4, NAPA, NAT10, NAXE, NCAPD2, NCAPG, NCBP1, NCLN, NDNF, NDUFA10, NDUFA5, NDUFA9, NDUFAB1, NDUFAF2, NDUFB5, NDUFB6, NDUFB9, NDUFS2, NDUFS8, NEDD8, NES, NEXN, NGDN, NHERF1, NHP2, NIBAN2, NIFK, NIPSNAP1, NIPSNAP2, NME1, NMT1, NNMT, NNT, NOC2L, NOC3L, NOC4L, NOL6, NOL9, NOLC1, NOP56, NOP58, NPEPPS, NPLOC4, NPM1, NPM3, NQO1, NQO2, NSA2, NSF, NT5DC1, NUBP2, NUCB1, NUCB2, NUDC, NUDCD2, NUDT5, NUFIP2, NUP107, NUP133, NUP210, NUP214, NUP35, NUP50, NUP85, NUP98, OGDH, OGT, OLA1, OTUB1, P4HB, PABPC4, PACSIN3, PAFAH1B3, PAIP1, PAK2, PALLD, PAPSS1, PARP1, PAWR, PBRM1, PCBP1, PCNA, PCNP, PDCD10, PDCD11, PDCD4, PDCD6, PDE3A, PDE4D, PDHA1, PDHB, PDIA3, PDIA4, PDIA6, PDLIM1, PDLIM5, PDS5A, PDS5B, PDXDC1, PELO, PELP1, PEPD, PES1, PEX14, PFAS, PFDN1, PFDN6, PFKP, PFN2, PGK1, PGLS, PGRMC1, PGRMC2, PHB1, PHF5A, PHF6, PHGDH, PHPT1, PIGS, PIN1, PIN4, PIR, PITPNA, PITPNB, PLAA, PLCB3, PLCG1, PLOD1, PLOD2, PLOD3, PMM2, PMPCA, PMVK, PODXL, POFUT1, POLA2, POLD2, POLDIP3, POLE3, POLR1D, POLR2B, POLR2H, PON2, POP1, PPA2, PPAN-P2RY11, PPAT, PPIA, PPIB, PPID, PPIF, PPIG, PPIL1, PPM1G, PPP1CA, PPP1CB, PPP1CC, PPP1R14B, PPP1R18, PPP5C, PPP6C, PPT1, PQBP1, PRDX2, PRDX4, PRDX5, PRKAR1A, PRKAR2A, PRKCI, PRKDC, PRMT3, PRMT5, PROX1, PRP4K, PRPF19, PRPF3, PRPF31, PRPF40A, PRPF6, PRPS2, PSIP1, PSMA1, PSMA2, PSMA4, PSMA7, PSMB1, PSMB2, PSMB6, PSMC1, PSMC2, PSMC3, PSMC4, PSMC5, PSMC6, PSMD1, PSMD10, PSMD11, PSMD2, PSMD4, PSMD6, PSMD8, PSMD9, PSME1, PSME2, PSME3, PTCD3, PTDSS1, PTGES2, PTGR1, PTMA, PTPMT1, PTPN11, PTPRF, PTRH2, PUF60, PUM3, PURB, PWP2, PXDN, PXN, PYCR1, PYCR3, PYM1, RAB10, RAB11B, RAB14, RAB18, RAB2A, RAB31, RAB7A, RAB8A, RABEP1, RACK1, RAD21, RAD23B, RAE1, RALA, RALGPS2, RALY, RAN, RANBP2, RANGAP1, RARS1, RBBP4, RBM14, RBM25, RBM28, RBM3, RBM8A, RBMS1, RCL1, RCN1, RDH11, RDX, RECQL, REEP5, RER1, RFC1, RFC2, RFC3, RFC4, RHOA, RHOG, RIMOC1, RMDN3, RNPEP, RNPS1, RO60, ROMO1, RPA1, RPE, RPF2, RPL10, RPL10A, RPL11, RPL12, RPL14, RPL15, RPL19, RPL21, RPL22, RPL23, RPL26, RPL27, RPL28, RPL29, RPL3, RPL30, RPL34, RPL35, RPL36A, RPL38, RPL5, RPL6, RPL7, RPL7A, RPL7L1, RPL9, RPLP1, RPLP2, RPS10, RPS11, RPS13, RPS19, RPS2, RPS21, RPS23, RPS25, RPS26, RPS27, RPS28, RPS29, RPS3, RPS3A, RPS4X, RPS5, RPS6, RPS6KA1, RPS7, RPS8, RPS9, RPSA, RRBP1, RRP12, RRP15, RRP36, RRP7A, RRP8, RRP9, RSL1D1, RSU1, RTCB, RTL5, RUVBL1, RUVBL2, S100A10, S100A16, S100A6, SACM1L, SAMM50, SAR1A, SARNP, SART1, SART3, SCAF8, SCFD1, SCP2, SCRIB, SCRN1, SDHA, SEC13, SEC23A, SEC24B, SEC24C, SEC24D, SEC61A1, SEC61B, SEC63, SELENBP1, SELENOK, SEPTIN10, SEPTIN11, SEPTIN7, SERPINB6, SERPINH1, SF3A3, SF3B3, SFN, SFXN3, SH3GL1, SH3GLB2, SHMT1, SKIC8, SLC16A1, SLC25A1, SLC25A11, SLC25A13, SLC25A24, SLC25A3, SLC25A4, SLC25A5, SLC25A6, SLIRP, SLTM, SMARCA2, SMARCB1, SMARCE1, SMC1A, SMC2, SMC4, SMCHD1, SMNDC1, SMS, SMU1, SND1, SNRPA1, SNRPB, SNRPB2, SNRPC, SNRPD2, SNRPD3, SNRPE, SNRPF, SNRPG, SNU13, SNW1, SNX1, SNX12, SNX3, SNX6, SOD2, SORD, SPCS3, SPTBN1, SPTLC1, SRCAP, SRI, SRP54, SRP72, SRP9, SRPK2, SRPRA, SRPRB, SRRM1, SRSF10, SRSF11, SRSF2, SRSF5, SRSF6, SRSF9, SSBP1, SSR1, SSRP1, ST13, STAG2, STAT1, STAT3, STAT5B, STMN1, STOM, STT3A, STT3B, SUB1, SUCLA2, SUCLG1, SUMO1, SUMO2, SUN1, SUN2, SUPT16H, SURF4, SWAP70, SYNJ2BP, SYPL1, TAF15, TAGLN2, TARDBP, TBCA, TBL1XR1, TCEA1, TCOF1, TCP1, TFAM, TFB2M, TFRC, TGM2, THBS1, THOC2, THRAP3, TIAL1, TIMM10, TIMM44, TIMM50, TIMM9, TJP1, TKT, TM9SF1, TM9SF2, TM9SF4, TMCO1, TMED10, TMED9, TMEM11, TMEM14C, TMEM165, TMEM214, TMEM43, TMOD3, TMPO, TMSB4X, TMX1, TNPO1, TNS3, TOMM22, TOMM34, TOMM40, TOP1, TOP2B, TP53BP1, TPD52, TPI1, TPM1, TPP2, TPT1, TRA2A, TRA2B, TRAM1, TRAP1, TRIM16, TRIM28, TRIO, TRIP13, TRMT10C, TSFM, TSLIG3A, TSLIG3B, TSPO, TSR1, TTC1, TTC38, TTC9C, TUBA1A, TUBA1B, TUBA4A, TUBB, TUBB2A, TUBG1, TUFM, TWF2, TXLNA, TXN, TXNDC17, TYMP, TYMS, U2AF1, U2AF2, UBA2, UBA6, UBAP2, UBAP2L, UBE2D3, UBE2I, UBE2K, UBE2L3, UBE2N, UBE4B, UBFD1, UBL4A, UBQLN2, UBR4, UBXN1, UBXN4, UCHL5, UCK2, UFC1, UFM1, UGDH, UGGT1, UGP2, UGT8, UMPS, UNC13D, UPF1, UQCR10, UQCRB, UQCRH, USP15, USP5, USP7, UTP14A, UTP20, UTP4, VAPA, VAPB, VASP, VBP1, VCL, VCP, VCPIP1, VDAC1, VDAC3, VIM, VKORC1, VPS29, VPS4B, VRK1, VTA1, WAPL, WDR18, WDR3, WDR36, WDR43, WDR5, WDR70, WDR75, WNK1, WRAP53, XPO1, XRCC5, YARS1, YIF1A, YIPF5, YLPM1, YTHDF2, YWHAG, YWHAH, ZC3H15, ZC3HAV1, ZC3HAV1L, ZFR, ZMPSTE24, ZNF207, ZNRD2
